Source: Rummagene, which extracts columns of genes from supplementary tables. Genes are given as human symbols even where the study used another organism, and not in the table's order.

Genes (1505): A2M ABCA1 ABCB1 ABCB7 ABCC4 ABHD16A ABL1 ACADVL ACAN ACE ACE2 ACKR1 ACP1 ACP5 ACTA2 ACTC1 ACTR2 ACTR3 ACVRL1 ADA ADA2 ADAM17 ADAMTS13 ADAMTS4 ADAMTSL1 ADAR ADCYAP1 ADGRE2 ADIPOQ ADM ADSL AFP AGER AGT AGTR1 AGTR2 AHCTF1 AHCY AHI1 AHR AHSP AICDA AIF1 AIM2 AIMP1 AIRE AK2 AKR1B1 AKT1 AKT2 ALB ALDH9A1 ALG1 ALG11 ALG12 ALG14 ALG6 ALK ALOX15 ALOX15B ALOX5 ALPL ALPP ALYREF AMPH ANGPT1 ANGPT2 ANGPTL2 ANKRD20A1 ANKRD49 ANO5 ANXA1 ANXA2 ANXA5 AOC3 APAF1 APCS APOA1 APOB APOC1 APOC2 APOC3 APOE APOH APOL1 APOM APP APRT AQP4 AQP5 ARF1 ARFGAP1 ARFGAP2 ARFGAP3 ARFRP1 ARG1 ARG2 ARHGAP18 ARHGEF2 ARMC8 ARMS2 ARPC1B ASAH2 ASIC1 ASIC2 ASIC3 ASXL1 ATF2 ATF6B ATG10 ATG5 ATIC ATM ATP7B ATRIP AZU1 B2M B3GALT4 B3GAT1 BAG6 BAIAP2 BAK1 BANK1 BAX BCL2 BCL2L11 BCL2L13 BCL6 BCL7B BCR BDKRB1 BDNF BEST3 BGLAP BHMT BIRC3 BLK BLZF1 BMP4 BMP6 BMP7 BMPR2 BOK BPI BRD2 BSG BST1 BTK BTLA BTNL2 C1D C1GALT1 C1GALT1C1 C1QA C1QB C1QBP C1QC C1QTNF1 C1R C1S C2 C3 C4A C4B C5 C5AR1 C5AR2 C7 C8B CA2 CA3 CACNA1B CACNB2 CACNG2 CADM1 CALB1 CALCA CALR CAMK2D CAMK4 CAMP CAPN1 CAPN3 CARD11 CARD14 CARD8 CARD9 CASP1 CASP10 CASP3 CASP8 CASP9 CASR CAST CAT CATSPER1 CAV1 CBL CBS CCDC86 CCKBR CCL11 CCL17 CCL18 CCL19 CCL2 CCL20 CCL21 CCL22 CCL26 CCL27 CCL3 CCL3L1 CCL4 CCL5 CCM2 CCN2 CCND1 CCR1 CCR2 CCR3 CCR4 CCR5 CCR6 CCR7 CCRL2 CD14 CD163 CD177 CD19 CD1A CD1E CD2 CD209 CD22 CD226 CD24 CD244 CD247 CD27 CD274 CD276 CD28 CD34 CD36 CD38 CD4 CD40 CD40LG CD44 CD46 CD48 CD5 CD52 CD55 CD59 CD68 CD69 CD70 CD72 CD79A CD79B CD80 CD81 CD83 CD84 CD86 CD8A CDC27 CDC42 CDH1 CDH11 CDH5 CDIPT CDK6 CDKAL1 CDKN3 CEACAM3 CENPB CEP290 CERT1 CETP CFB CFD CFH CFHR1 CFHR2 CFI CFLAR CFP CFTR CGAS CGN CHD3 CHD4 CHGA CHI3L1 CHIA CHKA CHRM3 CHRNA3 CHRNG CHUK CIDEB CIITA CILP CLEC16A CLEC4C CLEC4D CLEC5A CLEC6A CLEC7A CLTC CLU CMA1 CNDP2 CNN1 CNR1 COBL COCH COG2 COL11A2 COL18A1 COL1A1 COL2A1 COL4A1 COL4A2 COL4A3 COL4A4 COL4A5 COL5A1 COL5A2 COMP COPB2 COQ8B COTL1 COX5A CP CPB2 CPQ CPVL CPXCR1 CR1 CR2 CRAT CRB1 CREB1 CREM CRH CRP CS CSF1 CSF1R CSF2 CSF3 CSK CSMD1 CSNK2B CST3 CTDP1 CTLA4 CTNNA1 CTSB CTSG CTSK CTTN CUL4B CX3CL1 CX3CR1 CXCL1 CXCL10 CXCL11 CXCL12 CXCL13 CXCL16 CXCL5 CXCL6 CXCL8 CXCL9 CXCR1 CXCR2 CXCR3 CXCR4 CXCR5 CYBA CYBB CYLD CYP19A1 CYP21A2 CYP27B1 CYP2C19 CYP2C9 CYP2E1 CYP3A5 CYP51A1 CYSLTR1 CYSLTR2 DAB1 DAXX DCK DCLRE1C DCN DCTD DDAH2 DDX17 DDX24 DDX39B DEFB4A DGKA DGKE DHCR24 DHFR DHODH DICER1 DKK1 DLD DMD DNASE1 DNASE1L3 DNMT1 DNMT3A DOCK8 DOP1A DPEP1 DPP4 DSP DUSP1 DYNLT1 DYSF EDN1 EDN2 EDN3 EEF1A1 EEF2K EGFL8 EGFR EIF2AK2 EIF2S1 ELANE ELN ENG ENHO ENO1 ENTPD1 ENTPD2 EP300 EPB41 EPB41L3 EPHB2 EPO EPSTI1 EPX ERAP1 ERAP2 ERBB3 ESR1 ETS1 EXO1 EXOSC10 EXOSC9 EZH2 F10 F11 F11R F13A1 F2 F2R F2RL1 F3 F5 F7 F8 FABP4 FADD FAF1 FAM167A FAS FASLG FBLIM1 FCAR FCER1A FCGR1A FCGR2A FCGR2B FCGR2C FCGR3A FCGR3B FCGRT FCN1 FCN2 FCN3 FCRL3 FCRL6 FGA FGF2 FGF23 FGFR1 FGFR2 FHL1 FHL2 FIP1L1 FKBPL FLG FLNB FLT1 FLT4 FMR1 FMR1NB FN1 FNDC5 FOLR2 FOS FOSL2 FOXJ1 FOXP3 FPR1 FSTL1 FTH1 FUCA2 FUT1 FUT5 FYN FZD8 G6PD GAA GANC GAPDH GARS1 GAS6 GATA2 GATA3 GCH1 GCKR GFAP GGT1 GHRL GIMAP2 GIMAP4 GIMAP5 GIMAP6 GJA1 GJB1 GJB2 GLA GLB1 GLYR1 GNAQ GNB1 GNE GORASP1 GOSR2 GP1BA GP6 GPANK1 GPI GPRC6A GPSM3 GPT GRB2 GREM1 GRIN3A GRM5 GRP GSN GSR GSTM1 GSTT1 GTF2H1 GYPA GYS1 GZMA GZMB GZMM H2AC18 HADHA HAMP HARS1 HAS1 HAVCR1 HAVCR2 HBG2 HCAR1 HCAR2 HCST HDAC6 HDAC9 HDC HFE HGF HIF1A HLA-A HLA-B HLA-C HLA-DMA HLA-DMB HLA-DOA HLA-DOB HLA-DPA1 HLA-DPB1 HLA-DQA1 HLA-DQA2 HLA-DQB1 HLA-DQB2 HLA-DQB3 HLA-DRA HLA-DRB1 HLA-DRB5 HLA-E HLA-F HLA-G HMGB1 HMGCR HMOX1 HNF1A HNF4A HNRNPA2B1 HNRNPAB HP HPRT1 HPX HRAS HRH1 HSD11B1 HSD17B8 HSP90AA1 HSPA1A HSPA4 HSPA5 HSPD1 HSPG2 HTR2A HTRA1 ICAM1 ICAM2 ICAM3 ICOS ICOSLG IDUA IFI16 IFI27L2 IFI44L IFIH1 IFIT1 IFIT3 IFITM1 IFITM2 IFITM3 IFNA1 IFNA2 IFNAR1 IFNB1 IFNG IFNGR1 IFNL1 IFNL3 IFNLR1 IGF1 IGF2R IGFBP1 IGFBP7 IGH IKBKB IKBKE IKBKG IKZF1 IL10 IL10RA IL11 IL12A IL12B IL12RB1 IL12RB2 IL13 IL13RA2 IL15 IL15RA IL16 IL17A IL17B IL17F IL17RA IL18 IL18BP IL18R1 IL19 IL1A IL1B IL1R1 IL1RAP IL1RAPL2 IL1RN IL2 IL21 IL21R IL22 IL22RA1 IL23A IL23R IL25 IL26 IL27 IL2RA IL2RB IL3 IL32 IL33 IL33R IL36R IL36RN IL37 IL38 IL4 IL4R IL5 IL6 IL6R IL6ST IL7 IL7R IL9 ILF2 ILK INA INHBA INPP4A INS INTS10 IRAK1 IREB2 IRF1 IRF2BP2 IRF3 IRF4 IRF5 IRF7 IRF8 IRS4 ISG15 ITGA2 ITGA2B ITGA4 ITGA5 ITGAL ITGAM ITGAV ITGAX ITGB1 ITGB2 ITGB3 ITK ITLN1 ITPR3 IVNS1ABP JAK1 JAK2 JAK3 JAM3 JAZF1 JPH4 JUN JUP KANSL1 KATNAL1 KCNS1 KDM4C KEAP1 KIAA0319L KIF5A KIFC1 KIR2DL1 KIR2DL2 KIR2DL3 KIR3DL1 KIT KLF2 KLF4 KLK8 KLKB1 KLRB1 KLRC1 KLRC4 KLRD1 KLRK1 KMT5A KNG1 KRAS KRT7 KRT73 LACC1 LACTB LAMA1 LAMA2 LAMP1 LAMP2 LBP LBR LCAT LCK LCN2 LCP2 LDLR LECT2 LEP LEPR LEPROT LGALS3 LGALS3BP LGALS8 LIF LILRA1 LILRA2 LILRA3 LILRB1 LILRB3 LIMK1 LINC01897 LIPC LMAN1 LMNA LMNB1 LNX1 LNX2 LOC124902528 LOX LPA LPIN2 LPL LRBA LRG1 LRP1 LRP2 LRRC37A2 LRRK2 LTA LTB LTBP1 LTBR LTC4S LTF LTK LY9 LYN LYST M6PR MACIR MAFB MAG MAGEC2 MAGT1 MAN1B1 MAN2A1 MAP2 MAP2K1 MAP2K4 MAP3K8 MAPK1 MAPK14 MAPK3 MAPK8 MASP1 MATN1 MB MBL2 MBP MBTPS1 MDK MDM2 MECP2 MEFV MERTK MEST MET MFGE8 MGAM MGP MIA MICA MICB MIF MLKL MMEL1 MMP1 MMP10 MMP11 MMP12 MMP13 MMP19 MMP2 MMP26 MMP3 MMP7 MMP8 MMP9 MOG MOGS MORC3 MPO MPP2 MS4A1 MSH5 MSN MT-CO1 MT-CYB MT-ND6 MT1H MTHFR MTOR MTR MTRR MUC5B MVK MX1 MXRA5 MYD88 MYL12B MYOM2 NAGPA NAMPT NAT2 NAV1 NCAM1 NCCRP1 NCF1 NCF2 NCK1 NCKIPSD NDST2 NELFCD NELFE NF1 NFATC1 NFE2L2 NFKB1 NFKB2 NFKBIA NFKBIB NFKBIL1 NGF NGLY1 NHEJ1 NID1 NLRC4 NLRC5 NLRP1 NLRP12 NLRP3 NMNAT2 NOD1 NOD2 NOS1 NOS2 NOS3 NOTCH2 NOTCH3 NOTCH4 NOX1 NOX4 NPHP1 NPHP4 NPHS1 NPHS2 NPM1 NPPA NPPB NPSR1 NPY NR1H2 NR1H4 NR2C2 NR3C1 NR3C2 NR4A2 NRAS NRP1 NSF NT5C1A NT5E NUP107 NUP133 NUP160 NUP43 NUP85 OAS1 OASL OCLN OLAH OLR1 ORAI1 OSM OTUD7B OTULIN P2RX3 P4HA2 PABPC1 PABPC4 PABPC5 PADI4 PAFAH1B1 PARP1 PAX2 PAX5 PCDH11X PCDH11Y PCSK9 PDCD1 PDGFA PDGFD PDGFRA PDGFRB PDP1 PDPN PDSS1 PEAR1 PECAM1 PEPD PF4 PFN1 PGF PGM3 PGR PHF1 PHF19 PHRF1 PHTF1 PI3 PIK3C2A PIK3CA PIK3CD PIK3CG PIK3R1 PIR PLA2G10 PLA2G2A PLA2G4A PLA2G7 PLA2R1 PLAT PLAU PLAUR PLB1 PLCB1 PLCB4 PLCE1 PLCG1 PLCG2 PLCL1 PLEK PLG PLSCR1 PNP POLR2B POMC PON1 PON2 POU2AF1 PPARA PPARD PPARG PPBP PPIA PPL PPM1L PPP1CC PPP1R14A PPP1R3B PPT2 PRDM1 PRDX2 PRDX4 PRF1 PRG2 PRKAA1 PRKAA2 PRKAG2 PRKCB PRKCD PRKCE PRKCG PRKCQ PRL PROC PROCR PROS1 PROZ PRRC2A PRSS1 PRSS2 PRSS3 PRTN3 PSAP PSEN2 PSMB8 PSMB9 PSMC4 PSME3 PSMG1 PSORS1C1 PSTPIP1 PSTPIP2 PTEN PTGER1 PTGER2 PTGER3 PTGER4 PTGS1 PTGS2 PTH PTK2B PTPMT1 PTPN11 PTPN2 PTPN22 PTPN3 PTPN6 PTPRC PTPRF PTPRJ PTX3 PVALB PXDN PXK PYCARD PYGM RAB27A RAB3IL1 RAB7A RAC1 RAC2 RACK1 RAG1 RAG2 RANBP2 RARRES2 RASGRP1 RASGRP3 RASGRP4 RBCK1 RBP3 RECK REL RELA RELB REN RETN RETNLB RGS1 RGS6 RHOA RHOD RIGI RING1 RIPK1 RIPK2 RIPK3 RNASE3 RNASEH2A RNASEH2B RNASEH2C RNF20 RNF31 RNPC3 RO60 ROCK1 ROCK2 RORA RORC RPGRIP1L RPL7 RPLP0 RPS16 RPS18 RPS27A RPS6KA1 RPS6KA3 RPS6KB1 RPS9 RSAD2 RSBN1 RSL24D1 RUNX3 RXRB S100A12 S100A8 S100A9 S100B S1PR1 S1PR2 S1PR4 SAA1 SAA2 SAA4 SAG SAGE1 SALL1 SAMD9L SAMHD1 SAP30 SAPCD1 SBDS SCAF11 SCAF4 SCGB1A1 SCN10A SCN11A SCN1A SCN1B SCN2A SCN4A SCN5A SCN7A SCN8A SCN9A SCO2 SDC1 SELE SELL SELP SELPLG SEMA4D SEMA6A SENP2 SEPSECS SEPTIN2 SEPTIN7 SERPINA1 SERPINA11 SERPINA2 SERPINA3 SERPINA6 SERPINA9 SERPINB1 SERPINC1 SERPINE1 SERPINF1 SERPINF2 SERPING1 SERPINH1 SERPINI1 SEZ6L2 SFTPD SGCB SH2B3 SH2D1A SH2D4B SHARPIN SI SIAE SIGIRR SIGLEC1 SIGLEC5 SIK2 SIL1 SIRT1 SKIC2 SKOR1 SLAMF1 SLAMF6 SLAMF7 SLC11A1 SLC15A4 SLC19A1 SLC22A4 SLC35A3 SLC35C1 SLC35D1 SLC4A1 SLC5A11 SLC6A4 SLC8A1 SLPI SMAD2 SMAD3 SMAD4 SMAD6 SMAD7 SMG1 SMPD1 SNRNP70 SNRPB SNRPB2 SNRPD1 SNRPD3 SNRPE SNX9 SOCS1 SOCS3 SOD1 SOD2 SOD3 SPDEF SPN SPP1 SPRED1 SPTAN1 SPTBN2 SRC SREBF2 SRF SRSF6 SSB SSNA1 SSRP1 STAT1 STAT3 STAT4 STAT6 STEAP4 STING1 STX11 STX1B STXBP2 SULT1A3 SUMO4 SUPT20H SYK SYNPO SYVN1 TAGAP TAP1 TAP2 TAPBP TARS1 TASL TBK1 TBX21 TBXA2R TBXAS1 TCF7 TCN1 TCP1 TEC TEK TERT TET2 TF TFEB TFPI2 TFRC TG TGFA TGFB1 TGFB2 TGFB3 TGFBR1 TGFBR3 TGIF1 TGIF2LX TGM5 TGOLN2 TH THBD THBS1 THPO TIA1 TICAM1 TIMP1 TIMP2 TIMP3 TIMP4 TJP1 TLR1 TLR10 TLR2 TLR3 TLR4 TLR5 TLR6 TLR7 TLR8 TLR9 TMEM165 TMEM9B TNC TNFAIP3 TNFAIP6 TNFRSF10A TNFRSF11A TNFRSF11B TNFRSF12A TNFRSF13B TNFRSF13C TNFRSF14 TNFRSF17 TNFRSF18 TNFRSF1A TNFRSF1B TNFRSF25 TNFRSF4 TNFRSF6B TNFRSF8 TNFRSF9 TNFSF10 TNFSF11 TNFSF12 TNFSF13 TNFSF13B TNFSF14 TNFSF15 TNFSF18 TNFSF4 TNFSF9 TNIP1 TOLLIP TOR1A TOR2A TP53 TP63 TPH2 TPI1 TPMT TPO TPP2 TRAF1 TRAF2 TRAF3 TRAF5 TRAF6 TRB TREM1 TREX1 TRG TRIM21 TRIM24 TRIM33 TRIM39 TRIM68 TRIP10 TRIP11 TRPA1 TRPC6 TRPM8 TRPV1 TRPV3 TSC22D1 TSC22D3 TSHR TSLP TSPAN2 TSPAN7 TSPO TTR TUBA1B TUBB TXK TXN TYK2 TYRO3 TYROBP U2AF1 UBA1 UBAC2 UBASH3A UBASH3B UBE2L3 UBN1 UBR4 UCHL1 UFM1 UGT1A7 UGT1A9 UGT2B7 UNC13D UTS2 VASP VAV1 VCAM1 VCL VDR VEGFA VEGFD VHL VIM VKORC1 VPREB1 VPS52 VSIR VTN VWF WAS WASF1 WASF2 WASF3 WASHC1 WASL WDFY4 WDR46 WHAMM WIPF1 WNT3 WNT9B WSCD1 WT1 XBP1 XDH XIAP XK XRCC5 XRCC6 ZAP70 ZBTB14 ZFHX3 ZMIZ1 ZNF334 ZNF622 ZNRD2
Column: Table1.xlsx-AAV-TNF
Caption: Click here for additional data file

Paper: PMC10113532
